Paper: PMC8549347 (part 6 of 7)
Source: Rummagene, which extracts columns of genes from supplementary tables. Genes are given as human symbols even where the study used another organism, and not in the table's order.

Column: 12859_2021_4412_MOESM3_ESM.xlsx-Main_intact_C1-A2M
Genes (1589): A4GALT AASS ABCA1 ABCA6 ABCC4 ABCG2 ABHD17C ABHD3 ABHD5 ABL1 ABLIM1 ABTB2 ABTB3 ACACB ACKR3 ACO1 ACOT1 ACOT13 ACOT7 ACOX1 ACP2 ACP5 ACSL3 ACSL4 ACSM3 ACTB ACYP2 ADAM12 ADAM17 ADAM23 ADAM28 ADAMTS17 ADAMTS2 ADAP1 ADCY3 ADCY9 ADGRB3 ADGRE2 ADGRG5 ADGRV1 ADIPOR2 ADTRP AFDN AFF3 AGPAT4 AGPAT5 AGRP AHNAK AHR AIFM1 AK5 AKAP12 AKAP6 AKR1B1 AKR1C1 AKR1C2 AKR1C3 AKR1D1 ALAS1 ALCAM ALDH1A1 ALDH1A2 ALDH2 ALG13 ALG9 ALK ALOX15B ALOX5AP AMIGO2 AMPD3 AMPH ANGPTL4 ANK2 ANK3 ANKH ANKRD22 ANKRD26 ANKRD28 ANKRD55 ANLN ANOS1 ANXA1 ANXA2 AOC3 AP1B1 AP1S3 APBA2 APBB2 APIP APLP1 APOBEC3A APOBEC3C APOC1 APOE APOL2 AQP3 AR ARAP2 AREG ARHGAP10 ARHGAP24 ARHGAP31 ARHGAP32 ARHGEF28 ARL4D ARMC8 ARRDC4 ARSG ARSI ASF1B ASGR1 ASPM ASTL ATAD1 ATAD2 ATF3 ATF6 ATF7IP2 ATOSA ATP1B1 ATP1B3 ATP2B4 ATP2C1 ATP6V0D2 AURKA AURKB AUTS2 AVEN AVPI1 AXDND1 AXL AZI2 B3GALNT2 BAALC BACH2 BAG3 BAIAP2 BANK1 BASP1 BATF BBLN BCAR3 BCAS2 BCAT1 BCL11B BCL2 BCL2A1 BCL2L11 BCL7A BCR BEST1 BEX1 BEX3 BFSP2 BHLHE41 BICDL1 BIRC3 BIRC5 BIRC7 BLK BLOC1S2 BLVRB BMP6 BNC2 BORCS5 BRAT1 BRCA2 BRI3 BSG BTG2 BUB1B C10orf90 C12orf75 C16orf54 C1QA C1QB C1QC C1QTNF1 C1orf21 C2 C5AR2 C8B C9 CA12 CA2 CA8 CABLES1 CADM1 CADPS2 CALB1 CALM3 CAMK1D CAMK2D CAMK4 CAMP CAPG CARD11 CARMIL1 CASS4 CAVIN2 CAVIN3 CBFA2T3 CBLB CCDC138 CCDC18 CCDC181 CCDC30 CCDC80 CCDC83 CCDC88A CCL13 CCL18 CCL2 CCL20 CCL21 CCL22 CCL23 CCL3 CCL4 CCL4L2 CCL5 CCL7 CCNA2 CCNB1 CCNB2 CCND1 CCND2 CCSER1 CD109 CD14 CD163 CD177 CD1A CD1B CD1E CD2 CD207 CD22 CD226 CD247 CD274 CD28 CD2AP CD300E CD36 CD3D CD3E CD3G CD59 CD6 CD63 CD69 CD7 CD70 CD74 CD79B CD80 CD83 CD84 CD86 CD8A CD9 CDA CDC14A CDC20 CDC25C CDC42BPB CDCA3 CDCA5 CDCA8 CDCP1 CDH20 CDH23 CDK1 CDK6 CDKN2A CDKN2C CDKN3 CDT1 CEACAM8 CEBPD CEMIP CEMIP2 CENPA CENPE CENPF CENPK CENPM CENPO CENPP CENPU CENPW CEP128 CEP44 CEP55 CEP78 CERS4 CERS6 CFAP161 CFAP251 CFD CHAF1A CHCHD10 CHCHD6 CHDH CHI3L1 CHIT1 CHKA CHN1 CHN2 CHRM3 CHST15 CHSY1 CIRSR CIT CITED2 CKAP2L CKB CKS1B CKS2 CLCN3 CLDN12 CLEC10A CLEC11A CLEC17A CLEC1A CLEC2D CLEC4E CLEC4F CLEC5A CLIC2 CLIC3 CLIC4 CLIP2 CLMB CLNK CLSPN CLU CMC1 CMSS1 CMTM8 CNOT6L CNR1 COL19A1 COL1A1 COL1A2 COL23A1 COL4A2 COL6A1 COL6A2 COLEC12 COMT CORO2A COXFA4L3 CPE CPM CPVL CRABP2 CRADD CREB5 CREG1 CRIM1 CRIP1 CRIP2 CRISPLD2 CRYAB CRYBG1 CRYM CSF1 CSF2 CSF2RA CSGALNACT1 CST3 CST6 CST7 CSTA CSTB CTAG2 CTH CTLA4 CTNNAL1 CTSA CTSB CTSC CTSG CTSK CTSL CTSW CTSZ CTTN CTTNBP2NL CXADR CXCL1 CXCL13 CXCL2 CXCL5 CXCL8 CXCL9 CXCR3 CYP1B1 CYP20A1 CYP27A1 CYP7B1 CYSLTR2 CYTH3 DAAM2 DAB2 DACH1 DAPK2 DAPP1 DBF4B DBI DBT DCN DDHD1 DDIT3 DDX60L DEFB1 DENND4C DENND5A DEPP1 DGKH DHRS3 DHRS9 DHX33 DHX34 DIAPH3 DIP2C DIXDC1 DLC1 DNAAF1 DNAH2 DNAH5 DNAH6 DNAJA1 DNAJA4 DNAJB1 DNAJB4 DNAJC5B DNASE2 DNASE2B DNM1 DNMBP DOCK11 DOCK3 DOCK4 DOK7 DOP1B DPF3 DPP4 DPYS DPYSL3 DRAM1 DSCAML1 DST DTL DTNA DTYMK DUSP16 DUSP4 DUSP6 DUT DYSF E2F1 E2F8 EBF1 EBI3 ECE1 EDA EDARADD EEIG1 EEPD1 EFNA5 EGLN1 EGR1 EGR2 EIF2AK3 EIF4A3 ELANE ELOVL7 EMP1 EMP2 ENOX1 ENPP2 ENPP3 ENTPD7 EPAS1 EPB41L1 EPB41L2 EPB41L4A EPB41L5 EPHB1 EPHX2 EPN2 EPS8 EPSTI1 EREG ERN1 ERO1B ERRFI1 ESCO2 ESR2 ETS1 ETV3 ETV7 EVL EXT1 EZH2 F11 F13A1 F3 FABP3 FABP4 FABP5 FADS1 FADS2 FAIM FAM110B FAM111B FAM117B FAM13A FAM168A FAM20C FAM3B FAM89A FARP1 FARP2 FBLIM1 FBN1 FBP1 FBXL2 FBXO32 FBXO45 FCAR FCER1A FCER2 FCGBP FCGR1A FCGR2B FCGR3A FCHO1 FCHO2 FCHSD2 FCN1 FDFT1 FDX1 FER FGD2 FGD4 FGD5 FGF10 FGF13 FGF18 FGFBP2 FGFR1 FGL2 FHIP1A FHIP2A FHIT FHL1 FILIP1L FLNB FLT1 FLT3 FLVCR2 FMN1 FMNL2 FN1 FNDC3A FNIP2 FOLR1 FOLR3 FOXK2 FOXO1 FPR2 FRMD4A FRY FSIP1 FSTL3 FTH1 FTL FUCA1 FXR2 FYN G0S2 GAB1 GADD45A GADD45B GAL GALM GAPDH GART GAS2L3 GAS7 GATA3 GBE1 GBP1 GBP3 GBP5 GCH1 GCHFR GCLC GCLM GCNT2 GCSAM GDA GDF11 GDF15 GEM GFOD1 GGH GINS2 GIPC1 GJB2 GK GLCCI1 GLDC GLIS3 GLRX GLT1D1 GLUD1 GLUL GM2A GNAI1 GNAO1 GNG11 GNG2 GNG4 GNG7 GNLY GOLIM4 GOLM1 GPA33 GPAT3 GPC4 GPC5 GPC6 GPD1 GPR137B GPR141 GPR183 GPRC5A GPX3 GRAMD1B GRAMD2B GRB10 GRIP2 GRK5 GRN GSN GSTO2 GTF2IRD1 GTSE1 GYS1 GZMA GZMB HAMP HAUS2 HAUS6 HBB HBEGF HCK HDAC9 HEATR5B HECTD1 HELB HERC5 HERPUD1 HES1 HES4 HEXB HEY1 HIP1 HIVEP1 HIVEP2 HK2 HLA-DMB HLA-DPA1 HLA-DPB1 HLA-DQA1 HLA-DQB1 HLA-DQB2 HLA-DRA HLA-DRB1 HLA-DRB5 HMG20B HMGA1 HMGB2 HMGB3 HMGCS1 HMGN2 HMMR HMOX1 HNF1A HOMER1 HOMER2 HOPX HOXA3 HP HPGDS HRH1 HRK HS3ST2 HS3ST3B1 HSD11B1 HSD3B7 HSF2BP HSH2D HSP90AA1 HSP90B1 HSPA1A HSPA5 HSPB1 HSPD1 HSPG2 HSPH1 HTRA1 HTRA4 HYCC1 ICA1 ICOS ID2 ID3 IDH1 IDO1 IER2 IER3 IER5 IFI27 IFI44L IFIT1 IFIT2 IFIT3 IFITM2 IFITM3 IFNG IFNLR1 IFRD1 IFT122 IGF1R IGF2BP2 IGF2BP3 IGFBP2 IGFBP6 IGLL5 IGSF6 IHO1 IKZF2 IKZF3 IL10 IL12RB1 IL12RB2 IL15 IL17RB IL18R1 IL1A IL1B IL1R1 IL1R2 IL1RAP IL1RN IL21R IL32 IL33R IL6 IL7R INPP5A INPP5F INSIG1 INSR INTS6 IQCN IQGAP3 IRAG2 IRAK2 IRF4 IRF8 ISG15 ITGA6 ITGA7 ITGAD ITGB1BP1 ITGB3 ITGB4 ITGB5 ITGB8 ITK ITM2A ITM2C ITPKB JADE3 JAKMIP2 JAML JARID2 JCHAIN JMY JSRP1 JUN KANK1 KAZN KCNA2 KCNAB1 KCNE1 KCNIP1 KCNJ15 KCNJ2 KCNMA1 KDM2B KEL KHDRBS3 KIF14 KIF16B KIF18A KIF20A KIF26B KIR2DL4 KIR3DL1 KLF12 KLHDC8B KLHL14 KLHL15 KLHL25 KLHL29 KLHL6 KLK4 KLRC1 KLRC2 KLRD1 KLRG1 KNL1 KPNA2 KRT17 KSR1 KYNU LAIR2 LAMB1 LAPTM4B LARGE1 LDHB LDHC LDLR LDLRAD4 LEF1 LGALS1 LGALS2 LGALS3 LGALS3BP LGMN LGR4 LIF LILRB4 LIMA1 LINGO2 LMCD1 LMNA LONRF3 LPAR1 LPAR3 LPL LRCH1 LRIG1 LRPAP1 LRRC23 LRRK2 LSAMP LSP1 LTA4H LTB LTC4S LY6E LYPD3 LYVE1 LYZ LZTS1 MACC1 MAD2L1 MAEL MAFB MALT1 MAML3 MANF MAOB MAP3K13 MAP3K7CL MAP4K4 MAPRE2 MARCKS MARCKSL1 MAST4 MATK MB21D2 MCEMP1 MCF2L2 MCM7 MCTP2 MDK MDM2 ME1 MED12L MEF2C MELK MERTK MET MFHAS1 MGAM MGAT3 MGLL MGST1 MGST3 MIS18BP1 MITF MKI67 MLKL MLPH MME MMP1 MMP10 MMP12 MMP2 MMP7 MMP9 MN1 MND1 MNDA MOB1B MOB3B MPC2 MPZL3 MRC1 MREG MRPS33 MRPS6 MS4A1 MS4A4A MS4A5 MSLN MSMO1 MSR1 MT1E MT1F MT1G MT1H MT1M MT1X MT2A MTBP MTO1 MTSS1 MUCL1 MX1 MXD3 MYB MYBL1 MYC MYL6B MYL9 MYLIP MYO1D MYO1E MYO6 MYOF NAALAD2 NAF1 NAMPT NARS2 NAV1 NAV2 NCALD NCAM1 NCAM2 NCAPH NCEH1 NCF1 NCKAP5 NCKAP5L NCS1 NDC80 NDP NDRG1 NDUFS3 NEBL NEDD4L NEDD9 NEFL NEK1 NEK2 NELFCD NELL2 NET1 NFAM1 NFATC2 NFE2L3 NFIA NFKB1 NFKBIA NFKBID NHSL1 NID1 NKD1 NKG7 NKX3-1 NLRP3 NMB NNMT NOP10 NPAS2 NPHP4 NPHS1 NR1H3 NR4A1 NR4A3 NRIP1 NRN1 NRP1 NRP2 NRXN3 NTRK2 NUF2 NUPR1 NUSAP1 OAS1 OASL OFD1 OPN3 OPRK1 ORAI1 OSBPL10 OSBPL11 OSBPL1A OSBPL3 OSBPL8 OSM OTUD1 P2RX1 P2RX7 P2RY14 P2RY8 P3H2 P4HA1 PADI2 PADI4 PAG1 PAK1 PALD1 PALLD PAM PAPLN PAPOLG PAPSS2 PAQR5 PARP16 PARP8 PAX5 PC PCBP3 PCDH9 PCED1B PCNA PCSK1N PCSK5 PDE3B PDE4D PDE7B PDGFC PDK1 PDK4 PDLIM1 PDLIM4 PEBP1 PEBP4 PELI1 PFAS PFKFB3 PGAP1 PGM1 PHGDH PHLDA1 PHLDA2 PHLDA3 PHLDB2 PHTF1 PID1 PIF1 PIK3CG PIM2 PIMREG PKD2L1 PKP2 PLA2G4A PLA2G7 PLAC8 PLAC9 PLAU PLBD1 PLCB1 PLCG2 PLD3 PLEK PLEKHA5 PLEKHG1 PLEKHG2 PLEKHO1 PLIN2 PLK1 PLOD2 PLPP1 PLPP3 PLSCR2 PLTP PLXNA2 PLXNC1 PMAIP1 PMP2 PMP22 POLB POLDIP3 POLE2 POLG2 POLR1F PON2 POSTN PPA1 PPARG PPBP PPIC PPP1R13B PPP1R14A PPP1R14C PPP1R16B PPP2R2B PPP2R3A PRAG1 PRC1 PRDM1 PRDX1 PRDX4 PRF1 PRIMPOL PRKAR2B PRKCA PRKCG PRKX PRMT9 PROC PROCR PRPS2 PRPSAP2 PRR11 PRR16 PRSS21 PRSS3 PRXL2A PSAP PSAT1 PSD3 PSME4 PSTPIP2 PTGDS PTGS2 PTMS PTP4A3 PTPN13 PTPN22 PTPRM PTPRS PTTG1 PTX3 PUS10 PVALB PVR QRICH2 RAB11FIP1 RAB13 RAB3A RAB3IL1 RAB7A RAB7B RAD51 RAD51AP1 RALA RALGPS2 RAMP1 RANBP2 RAP1GAP2 RAPGEF2 RAPGEF5 RAPH1 RASAL2 RASGRP3 RASSF8 RBFOX3 RBP4 RCAN2 RDX RECK REEP3 RETN RETREG1 RFTN1 RFX2 RGL1 RGPD1 RGS1 RGS12 RGS13 RGS16 RGS2 RGS20 RHCG RHEX RHOB RHOC RHOH RIGI RIN2 RIPOR2 RMDN3 RMND1 RNASE1 RNASE2 RNASE6 RND3 RNF122 RNF125 RNF144B RNF175 RNF19B RNLS ROCK2 RPS23 RRAS2 RRM2 RRP12 RSAD2 RSPO3 RTN1 RUBCN RUBCNL RUNX2 RUNX3 RUVBL2 RYR2 S100A10 S100A11 S100A13 S100A16 S100A8 S100A9 S100B S100P SAMD12 SAMD3 SAMD4A SARNP SASH1 SCARB1 SCCPDH SCD SCG5 SCGB1A1 SCGB3A1 SCIN SDC2 SDC4 SDF2L1 SDK1 SDK2 SEC11C SECTM1 SEL1L3 SEMA3C SEMA4A SERPINA1 SERPINB10 SERPINB2 SERPINB5 SERPINB9 SERPINE1 SERPINF1 SERPING1 SERPINH1 SESN2 SFMBT1 SFTPA1 SFTPA2 SFTPC SGCD SGIP1 SGK1 SGMS2 SGPP1 SH3BP4 SH3PXD2A SH3PXD2B SH3RF3 SHCBP1 SHOX2 SHROOM3 SIGLEC10 SIK2 SIPA1L3 SKAP1 SLA2 SLAMF1 SLAMF7 SLC10A1 SLC12A2 SLC12A8 SLC16A1 SLC16A10 SLC16A6 SLC19A2 SLC19A3 SLC1A3 SLC20A1 SLC22A23 SLC25A18 SLC25A37 SLC25A44 SLC27A4 SLC2A1 SLC2A3 SLC31A1 SLC38A1 SLC41A2 SLC47A1 SLC48A1 SLC71A2 SLC7A11 SLC7A8 SLC8A1 SLC8A2 SLC9A1 SLC9A7 SLCO5A1 SMAD3 SMC2 SMOX SMPDL3A SMPDL3B SNAI1 SNAP23 SNAPC1 SNED1 SNRNP25 SNTB1 SNX10 SNX2 SNX9 SOD2 SORBS1 SORT1 SOX4 SOX5 SPAG4 SPARC SPATS2L SPC24 SPC25 SPDYA SPECC1 SPOCD1 SPOCK1 SPOCK2 SPON2 SPP1 SPRED1 SPRY1 SPSB1 SPSB2 SPTBN1 SPTBN4 SPTLC3 SQSTM1 SRGAP1 SRGAP2B SRSF12 SSBP2 SSBP3 ST3GAL6 ST6GAL1 ST6GALNAC3 ST8SIA4 STAC STARD13 STAT4 STEAP1 STK38L STMN1 STOM STON1 STON2 STRBP STX3 STXBP2 SUGCT SULF2 SULT1C2 SV2B SVIL SYAP1 SYCP2L SYNGR1 SYNJ2 SYTL2 SYTL3 TACSTD2 TAF4B TANC2 TATDN1 TBC1D2 TBC1D4 TBC1D8 TBC1D9 TBCEL TBX20 TC2N TCEAL9 TCF19 TCF4 TCF7L2 TCL1A TCOF1 TCTN3 TDO2 TDRD3 TDRD6 TEC TENM4 TENT4B TENT5A TENT5C TESK2 TEX14 TFCP2L1 TFDP2 TFF2 TFPI TFRC TGFB2 TGFBI TGM2 THADA THBD THBS1 THEMIS THRB TIAM1 TIMP1 TIMP3 TINAGL1 TJP1 TJP2 TK1 TKTL1 TLR4 TMC5 TMEM106C TMEM131L TMEM176A TMEM176B TMEM184C TMEM232 TMEM51 TMEM52B TMSB4X TMT1B TMTC2 TMX4 TNF TNFAIP6 TNFRSF10B TNFRSF10D TNFRSF13B TNFRSF18 TNFRSF21 TNFRSF8 TNFRSF9 TNFSF10 TNFSF14 TNFSF8 TNIK TNIP3 TNNI2 TNNT1 TNS3 TOB1 TOMM40 TOP2A TOX TOX2 TPD52 TPM2 TPPP3 TPST1 TPX2 TRAF1 TRAF3IP3 TREM1 TREM2 TRERF1 TRHDE TRIM69 TRIM72 TROAP TSHZ2 TSPAN15 TSPAN4 TSPO TSPYL2 TTC28 TTC39B TTYH2 TUBA1A TUBB TULP2 TVP23A TXK TXLNB TXN TXNDC11 TXNDC16 TXNDC5 UAP1 UBASH3B UBE2C UBE2T UBTD2 UCHL1 UCK2 UGCG USP13 USP2 USP36 USP37 USP53 USP54 USP6NL USPL1 UST UTP6 UVRAG VAMP5 VAT1 VAV2 VAX2 VCAM1 VCAN VCL VDR VGLL3 VIL1 VIM VIPR2 VSIG4 VSNL1 WDFY4 WDR59 WDR74 WIPI2 WWOX XCL1 XCL2 XYLT1 YBX1 YES1 YWHAH ZBTB16 ZBTB2 ZBTB44 ZBTB46 ZBTB7C ZC3H12C ZC3H3 ZC3HAV1 ZEB1 ZFAND2A ZFX ZFY ZFYVE16 ZNF10 ZNF331 ZNF608 ZNF704 ZNF804A ZNF891 ZNRF1 ZSCAN31 ZWINT

Column: 12859_2021_4412_MOESM3_ESM.xlsx-Main_BioGrid_C2-A2M
Genes (1603): A4GALT AASS ABCA1 ABCA6 ABCC4 ABCG2 ABHD17C ABHD3 ABHD5 ABL1 ABLIM1 ABTB2 ABTB3 ACACB ACKR3 ACO1 ACOT1 ACOT13 ACOT7 ACOX1 ACP2 ACP5 ACSL3 ACSL4 ACSM3 ACTB ACYP2 ADAM12 ADAM17 ADAM23 ADAM28 ADAMTS17 ADAMTS2 ADAP1 ADCY3 ADCY9 ADGRB3 ADGRE2 ADGRG5 ADGRV1 ADIPOR2 ADTRP AFDN AFF3 AGPAT4 AGPAT5 AGRP AHNAK AHR AIFM1 AK5 AKAP12 AKAP6 AKR1B1 AKR1C1 AKR1C2 AKR1C3 AKR1D1 ALAS1 ALCAM ALDH1A1 ALDH1A2 ALDH2 ALG13 ALG9 ALK ALOX15B ALOX5AP AMIGO2 AMOTL1 AMPD3 AMPH ANGPTL4 ANK2 ANK3 ANKH ANKRD22 ANKRD26 ANKRD28 ANKRD55 ANLN ANOS1 ANXA1 ANXA2 AOC3 AP1B1 AP1S3 APBA2 APBB2 APIP APLP1 APOBEC3A APOBEC3C APOC1 APOE APOL2 AQP3 AR ARAP2 AREG ARHGAP10 ARHGAP24 ARHGAP31 ARHGAP32 ARHGEF28 ARL4D ARMC8 ARRDC4 ARSG ARSI ASF1B ASGR1 ASPM ASTL ATAD1 ATAD2 ATF3 ATF6 ATF7IP2 ATOSA ATP1B1 ATP1B3 ATP2B4 ATP2C1 ATP6V0D2 AURKA AURKB AUTS2 AVEN AVPI1 AXDND1 AXL AZI2 B3GALNT2 BAALC BACH2 BAG3 BAIAP2 BANK1 BASP1 BATF BBLN BCAR3 BCAS2 BCAT1 BCL11A BCL11B BCL2 BCL2A1 BCL2L11 BCL7A BCR BEST1 BEX1 BEX3 BFSP2 BHLHE41 BICDL1 BIRC3 BIRC5 BIRC7 BLK BLOC1S2 BLVRB BMP6 BNC2 BORCS5 BRAT1 BRCA2 BRI3 BRIP1 BSG BTG2 BUB1B C10orf90 C12orf75 C16orf54 C1QA C1QB C1QC C1QTNF1 C1orf21 C2 C5AR2 C8B C9 CA12 CA2 CA8 CABLES1 CADM1 CADPS2 CALB1 CALM3 CAMK1D CAMK2D CAMK4 CAMP CAPG CARD11 CARMIL1 CASS4 CAVIN2 CAVIN3 CBFA2T3 CBLB CCDC138 CCDC18 CCDC181 CCDC30 CCDC80 CCDC83 CCDC88A CCL13 CCL18 CCL2 CCL20 CCL21 CCL22 CCL23 CCL3 CCL4 CCL4L2 CCL5 CCL7 CCNA2 CCNB1 CCNB2 CCND1 CCND2 CCSER1 CD109 CD14 CD163 CD177 CD1A CD1B CD1E CD2 CD207 CD22 CD226 CD247 CD274 CD28 CD2AP CD300E CD36 CD3D CD3E CD3G CD59 CD6 CD63 CD69 CD7 CD70 CD74 CD79A CD79B CD80 CD83 CD84 CD86 CD8A CD9 CDA CDC14A CDC20 CDC25C CDC42BPB CDCA3 CDCA5 CDCA8 CDCP1 CDH1 CDH20 CDH23 CDK1 CDK6 CDKN2A CDKN2C CDKN3 CDT1 CEACAM8 CEBPD CEMIP CEMIP2 CENPA CENPE CENPF CENPK CENPM CENPO CENPP CENPU CENPW CEP128 CEP44 CEP55 CEP78 CERS4 CERS6 CFAP161 CFAP251 CFD CHAF1A CHCHD10 CHCHD6 CHDH CHI3L1 CHIT1 CHKA CHN1 CHN2 CHRM3 CHST15 CHSY1 CIRSR CIT CITED2 CKAP2L CKB CKS1B CKS2 CLCN3 CLDN12 CLEC10A CLEC11A CLEC17A CLEC1A CLEC2D CLEC4E CLEC4F CLEC5A CLIC2 CLIC3 CLIC4 CLIP2 CLMB CLNK CLSPN CLU CMC1 CMSS1 CMTM8 CNOT6L CNR1 COL19A1 COL1A1 COL1A2 COL23A1 COL4A2 COL6A1 COL6A2 COLEC12 COMT CORO2A COXFA4L3 CPE CPM CPVL CRABP2 CRADD CREB5 CREG1 CRIM1 CRIP1 CRIP2 CRISPLD2 CRYAB CRYBG1 CRYM CSF1 CSF2 CSF2RA CSGALNACT1 CST3 CST6 CST7 CSTA CSTB CTAG2 CTH CTLA4 CTNNAL1 CTSA CTSB CTSC CTSG CTSK CTSL CTSW CTSZ CTTN CTTNBP2NL CXADR CXCL1 CXCL13 CXCL14 CXCL2 CXCL5 CXCL8 CXCL9 CXCR3 CYB5A CYP1B1 CYP20A1 CYP27A1 CYP7B1 CYSLTR2 CYTH3 DAAM2 DAB2 DACH1 DAPK2 DAPP1 DBF4B DBI DBT DCN DDHD1 DDIT3 DDX60L DEFB1 DENND4C DENND5A DEPP1 DGKH DHRS3 DHRS9 DHX33 DHX34 DIAPH3 DIP2C DIXDC1 DLC1 DNAAF1 DNAH2 DNAH5 DNAH6 DNAJA1 DNAJA4 DNAJB1 DNAJB4 DNAJC5B DNASE2 DNASE2B DNM1 DNMBP DOCK11 DOCK3 DOCK4 DOK7 DOP1B DPF3 DPP4 DPYS DPYSL3 DRAM1 DSCAML1 DST DTNA DTYMK DUSP16 DUSP4 DUSP6 DUT DYSF E2F1 E2F8 EBF1 EBI3 ECE1 EDA EDARADD EEIG1 EEPD1 EFNA5 EGLN1 EGR1 EGR2 EIF2AK3 EIF4A3 ELANE ELOVL7 EMP1 EMP2 ENOX1 ENPP2 ENPP3 ENTPD7 EPAS1 EPB41L1 EPB41L2 EPB41L4A EPB41L5 EPHB1 EPHX2 EPN2 EPS8 EPSTI1 EREG ERN1 ERO1B ERRFI1 ESCO2 ESR2 ETS1 ETV3 ETV7 EVL EXT1 EZH2 F11 F13A1 F3 FABP3 FABP4 FABP5 FADS1 FADS2 FAIM FAM110B FAM111B FAM117B FAM13A FAM168A FAM20C FAM3B FAM89A FARP1 FARP2 FBLIM1 FBN1 FBP1 FBXL2 FBXO32 FBXO45 FCAR FCER1A FCER2 FCGBP FCGR1A FCGR2B FCGR3A FCHO1 FCHO2 FCHSD2 FCN1 FDFT1 FDX1 FER FERMT2 FGD2 FGD4 FGD5 FGF10 FGF13 FGF18 FGFBP2 FGFR1 FGL2 FHIP1A FHIP2A FHIT FHL1 FILIP1L FLNB FLT1 FLT3 FLVCR2 FMN1 FMNL2 FN1 FNDC3A FNIP2 FOLR1 FOLR3 FOXK2 FOXO1 FPR2 FRMD4A FRY FSTL3 FTH1 FTL FUCA1 FXR2 FYN G0S2 GAB1 GADD45A GADD45B GAL GALM GAPDH GART GAS2L3 GAS7 GATA3 GBE1 GBP1 GBP3 GBP5 GCH1 GCHFR GCLC GCLM GCNT2 GCSAM GDA GDF11 GDF15 GEM GFOD1 GGH GINS2 GIPC1 GJB2 GK GLCCI1 GLDC GLIS3 GLRX GLT1D1 GLUD1 GLUL GM2A GNAI1 GNG11 GNG2 GNG4 GNG7 GNLY GOLIM4 GOLM1 GPA33 GPAT3 GPC4 GPC5 GPC6 GPD1 GPR137B GPR141 GPR183 GPRC5A GPX3 GRAMD1B GRAMD2B GRB10 GRIP2 GRK5 GRN GSN GSTO2 GTF2IRD1 GTSE1 GYS1 GZMA GZMB HAMP HAUS2 HAUS6 HBA1 HBB HBEGF HCK HDAC9 HEATR5B HECTD1 HELB HERC5 HERPUD1 HES1 HES4 HEXB HEY1 HIP1 HIVEP1 HIVEP2 HK2 HLA-DMB HLA-DPA1 HLA-DPB1 HLA-DQA1 HLA-DQB1 HLA-DQB2 HLA-DRA HLA-DRB1 HLA-DRB5 HMG20B HMGA1 HMGB2 HMGB3 HMGCS1 HMGN2 HMMR HMOX1 HNF1A HOMER1 HOMER2 HOPX HOXA3 HP HPGDS HRH1 HRK HS3ST2 HS3ST3B1 HSD11B1 HSD3B7 HSH2D HSP90AA1 HSP90B1 HSPA1A HSPA5 HSPB1 HSPD1 HSPG2 HSPH1 HTRA1 HTRA4 HYCC1 ICA1 ICOS ID2 ID3 IDH1 IDO1 IER2 IER3 IER5 IFI27 IFI44L IFIT1 IFIT2 IFIT3 IFITM2 IFITM3 IFNG IFNLR1 IFRD1 IFT122 IGF1R IGF2BP2 IGFBP2 IGFBP6 IGLL5 IGSF6 IHO1 IKZF2 IKZF3 IL10 IL12RB1 IL12RB2 IL15 IL17RB IL18R1 IL1A IL1B IL1R1 IL1R2 IL1RAP IL1RN IL21R IL32 IL33R IL6 IL7R INPP5A INPP5F INSIG1 INSR INTS6 IQCN IQGAP3 IRAG2 IRAK2 IRF4 IRF8 ISG15 ITGA6 ITGA7 ITGAD ITGB1BP1 ITGB3 ITGB4 ITGB5 ITGB8 ITK ITM2A ITM2C ITPKB JADE3 JAKMIP2 JAML JARID2 JCHAIN JMY JSRP1 JUN KANK1 KAZN KCNA2 KCNAB1 KCNE1 KCNIP1 KCNJ15 KCNJ2 KCNMA1 KDM2B KEL KHDRBS3 KIF14 KIF16B KIF18A KIF18B KIF20A KIF26B KIF2C KIR2DL4 KIR3DL1 KLF12 KLHDC8B KLHL14 KLHL15 KLHL25 KLHL29 KLHL6 KLK4 KLRC1 KLRC2 KLRD1 KLRG1 KNL1 KPNA2 KRT17 KSR1 KYNU LAIR2 LAMB1 LAPTM4B LARGE1 LDHB LDHC LDLR LDLRAD4 LEF1 LGALS1 LGALS2 LGALS3 LGALS3BP LGMN LGR4 LIF LILRB4 LIMA1 LINGO2 LMCD1 LMNA LONRF3 LPAR1 LPAR3 LPL LRCH1 LRIG1 LRPAP1 LRRC23 LRRK2 LSAMP LSP1 LTA4H LTB LTC4S LY6E LYPD3 LYVE1 LYZ LZTS1 MACC1 MAD2L1 MAEL MAFB MALT1 MAML3 MANF MAOB MAP3K13 MAP3K7CL MAP4K4 MAPRE2 MARCKS MARCKSL1 MAST4 MATK MB21D2 MCEMP1 MCF2L2 MCM7 MCTP2 MDC1 MDK MDM2 ME1 MED12L MEF2C MELK MERTK MET MFHAS1 MGAM MGAT3 MGLL MGST1 MGST3 MIS18BP1 MITF MKI67 MLKL MLPH MME MMP1 MMP10 MMP12 MMP2 MMP7 MMP9 MN1 MND1 MNDA MOB1B MOB3B MPC2 MPZL3 MRC1 MREG MRPS33 MRPS6 MS4A1 MS4A4A MS4A5 MSLN MSMO1 MSR1 MT1E MT1F MT1G MT1H MT1M MT1X MT2A MTBP MTO1 MTSS1 MUCL1 MX1 MXD3 MYBL1 MYBL2 MYC MYL6B MYL9 MYLIP MYO1D MYO1E MYO6 MYOF MYOM2 NAALAD2 NAF1 NAMPT NARS2 NAV1 NAV2 NCALD NCAM1 NCAM2 NCAPH NCEH1 NCF1 NCKAP5 NCKAP5L NCS1 NDC80 NDP NDRG1 NDUFS3 NEBL NEDD4L NEDD9 NEFL NEK1 NEK2 NELFCD NELL2 NET1 NFAM1 NFATC2 NFE2L3 NFIA NFKB1 NFKBIA NFKBID NHSL1 NID1 NKD1 NKG7 NKX3-1 NLRP3 NMB NNMT NOP10 NPAS2 NPHP4 NPHS1 NR1H3 NR4A1 NR4A3 NRIP1 NRN1 NRP1 NRP2 NRXN3 NTRK2 NUF2 NUPR1 NUSAP1 OAS1 OASL OFD1 OPN3 OPRK1 ORAI1 OSBPL10 OSBPL11 OSBPL1A OSBPL3 OSBPL8 OSM OTUD1 P2RX1 P2RX7 P2RY14 P2RY8 P3H2 P4HA1 PADI2 PADI4 PAG1 PAK1 PALD1 PALLD PAM PAPLN PAPOLG PAPSS2 PAQR5 PARP16 PARP8 PAX5 PBX4 PC PCBP3 PCDH9 PCED1B PCNA PCSK1N PCSK5 PDE3B PDE4D PDE7B PDGFC PDK1 PDK4 PDLIM1 PDLIM4 PEBP1 PEBP4 PELI1 PFAS PFKFB3 PGAP1 PGM1 PHGDH PHLDA1 PHLDA2 PHLDA3 PHLDB2 PHTF1 PID1 PIF1 PIK3CG PIM2 PIMREG PKD2L1 PKP2 PLA2G4A PLA2G7 PLAC8 PLAC9 PLAU PLBD1 PLCB1 PLCG2 PLD3 PLEK PLEKHA5 PLEKHG1 PLEKHG2 PLEKHO1 PLIN2 PLK1 PLOD2 PLPP1 PLPP3 PLSCR2 PLTP PLXNA2 PLXNC1 PMAIP1 PMP2 PMP22 POLB POLDIP3 POLE2 POLG2 POLR1F PON2 POSTN POU2AF1 PPA1 PPARG PPBP PPIC PPP1R13B PPP1R14A PPP1R14C PPP1R16B PPP2R2B PPP2R3A PRAG1 PRC1 PRDM1 PRDX1 PRDX4 PRF1 PRIMPOL PRKAR2B PRKCA PRKCG PRKX PRMT9 PROC PROCR PRPS2 PRPSAP2 PRR11 PRR16 PRSS21 PRSS3 PRXL2A PSAP PSAT1 PSD3 PSME4 PSTPIP2 PTGDS PTGS2 PTMS PTP4A3 PTPN13 PTPN22 PTPRM PTPRS PTTG1 PTX3 PUS10 PVALB PVR QRICH2 RAB11FIP1 RAB13 RAB3A RAB3IL1 RAB7A RAB7B RAD51 RAD51AP1 RALA RALGPS2 RAMP1 RANBP2 RAP1GAP2 RAPGEF2 RAPGEF5 RAPH1 RASAL2 RASGRP3 RASSF8 RBFOX3 RBP4 RCAN2 RDX RECK REEP3 RETN RETREG1 RFTN1 RFX2 RGL1 RGPD1 RGS1 RGS12 RGS13 RGS16 RGS2 RGS20 RHCG RHEX RHOB RHOC RHOH RIGI RIN2 RIPOR2 RMDN3 RMND1 RNASE1 RNASE2 RNASE6 RND3 RNF122 RNF125 RNF144B RNF175 RNF19B RNLS ROCK2 RPS23 RRAS2 RRM2 RRP12 RSAD2 RSPO3 RTN1 RUBCN RUBCNL RUNX2 RUNX3 RUVBL2 RYR2 S100A10 S100A11 S100A13 S100A16 S100A8 S100A9 S100B S100P SAMD12 SAMD3 SAMD4A SARNP SASH1 SCARB1 SCCPDH SCD SCG5 SCGB1A1 SCGB3A1 SCIN SDC2 SDC4 SDF2L1 SDK1 SDK2 SEC11C SECTM1 SEL1L3 SEMA3C SEMA4A SERPINA1 SERPINB10 SERPINB2 SERPINB5 SERPINB9 SERPINE1 SERPINF1 SERPING1 SERPINH1 SESN2 SFMBT1 SFTPA1 SFTPA2 SFTPC SGCD SGIP1 SGK1 SGMS2 SGPP1 SH2D1B SH3BP4 SH3PXD2A SH3PXD2B SH3RF3 SHCBP1 SHOX2 SHROOM3 SIGLEC10 SIK2 SIPA1L3 SKAP1 SLA2 SLAMF1 SLAMF7 SLC10A1 SLC12A2 SLC12A8 SLC16A1 SLC16A10 SLC16A6 SLC19A2 SLC19A3 SLC1A3 SLC20A1 SLC22A23 SLC25A18 SLC25A37 SLC25A44 SLC27A4 SLC2A1 SLC2A3 SLC31A1 SLC38A1 SLC41A2 SLC47A1 SLC48A1 SLC71A2 SLC7A11 SLC7A8 SLC8A1 SLC8A2 SLC9A1 SLC9A7 SLCO5A1 SMAD3 SMC2 SMOX SMPDL3A SMPDL3B SNAI1 SNAP23 SNAPC1 SNED1 SNRNP25 SNTB1 SNX10 SNX2 SNX9 SOD2 SORBS1 SORT1 SOX4 SOX5 SPAG4 SPARC SPATS2L SPC24 SPC25 SPDYA SPECC1 SPOCD1 SPOCK1 SPOCK2 SPON2 SPP1 SPRED1 SPRY1 SPSB1 SPSB2 SPTBN1 SPTBN4 SPTLC3 SQSTM1 SRGAP1 SRGAP2B SRSF12 SSBP2 SSBP3 ST3GAL6 ST6GAL1 ST6GALNAC3 ST8SIA4 STAC STARD13 STAT4 STEAP1 STK38L STMN1 STOM STON1 STON2 STRBP STX3 STXBP2 SUGCT SULF2 SULT1C2 SV2B SVIL SYAP1 SYCP2L SYNGR1 SYNJ2 SYTL2 SYTL3 TACSTD2 TAF4B TANC2 TATDN1 TBC1D2 TBC1D4 TBC1D8 TBC1D9 TBCEL TBX20 TC2N TCEAL9 TCF19 TCF4 TCF7L2 TCL1A TCOF1 TCTN3 TDO2 TDRD3 TDRD6 TEC TENM4 TENT4B TENT5A TENT5C TESK2 TEX14 TFCP2L1 TFDP2 TFF2 TFPI TFRC TGFB2 TGFBI TGM2 THADA THBD THBS1 THEMIS THRB TIAM1 TIMP1 TIMP3 TINAGL1 TJP1 TJP2 TK1 TKTL1 TLR4 TMC5 TMEM106C TMEM131L TMEM176A TMEM176B TMEM184C TMEM232 TMEM51 TMEM52B TMSB4X TMT1B TMTC2 TMX4 TNF TNFAIP6 TNFRSF10B TNFRSF10D TNFRSF13B TNFRSF18 TNFRSF21 TNFRSF8 TNFRSF9 TNFSF10 TNFSF14 TNFSF8 TNIK TNIP3 TNNI2 TNNT1 TNS3 TOB1 TOMM40 TOP2A TOX TOX2 TPD52 TPM2 TPPP3 TPST1 TPX2 TRAF1 TRAF3IP3 TREM1 TREM2 TRERF1 TRHDE TRIM69 TRIM72 TROAP TSC22D1 TSHZ2 TSPAN15 TSPAN4 TSPAN5 TSPO TSPYL2 TTC28 TTC39B TTYH2 TUBA1A TUBB TULP2 TVP23A TXK TXLNB TXN TXNDC11 TXNDC16 TXNDC5 TYMS UAP1 UBASH3B UBE2C UBE2T UBTD2 UCHL1 UCK2 UGCG USP13 USP2 USP36 USP37 USP53 USP54 USP6NL USPL1 UST UTP6 UVRAG VAMP5 VAT1 VAV2 VAX2 VCAM1 VCAN VCL VDR VGLL3 VIL1 VIM VIPR2 VSIG4 VSNL1 WDFY4 WDR59 WDR74 WIPI2 WWOX XCL1 XCL2 XYLT1 YBX1 YES1 YWHAH ZBTB16 ZBTB2 ZBTB44 ZBTB46 ZBTB7C ZC3H12C ZC3H3 ZC3HAV1 ZEB1 ZFAND2A ZFX ZFY ZFYVE16 ZNF10 ZNF331 ZNF608 ZNF704 ZNF804A ZNF891 ZNRF1 ZSCAN31 ZWINT
